Paper: PMC12533449
Source: Rummagene, which extracts columns of genes from supplementary tables. Genes are given as human symbols even where the study used another organism, and not in the table's order.

Column: 12014_2025_9558_MOESM1_ESM.csv--exposure
Genes (83): ACVRL1, ACYP1, AHSG, ANPEP, ASPSCR1, ASRGL1, ATRN, B4GAT1, BLMH, C5, CACNB3, CASP8, CD164L2, CD4, CD55, CDHR2, CILP, COL5A1, CPA2, CRELD1, CSF2, CSTB, DKK1, DSC2, EDDM3B, EIF2AK2, ENPP5, ENPP6, F11, FCRL6, FCRLB, FGF2, GALNT10, GALNT3, HDDC2, HDGF, HEXIM1, HMCN2, IFNLR1, IL18, IL1RN, IL7R, ITGAV, KAZALD1, LMOD1, LPO, LRRC25, LY9, MAN2B2, MANSC4, MEGF9, MMP12, MXRA8, NME3, NUB1, NUDT2, PCDH7, PIK3AP1, PLTP, PXN, RBP7, REN, RSPO3, RTN4R, SDK2, SERPINA3, SERPINA5, SFTPA1, SFTPA2, SMOC2, SOST, STAB2, TFRC, TGFBI, THOP1, THSD1, TNFRSF11A, TNFRSF13B, TNFSF8, TOR1AIP1, TREH, UBE2L6, ZP3

Column: 12014_2025_9558_MOESM2_ESM.csv--exposure
Genes (7): BOLA1, CCL19, GREM1, NT5C, PDE5A, PRRG4, TMEM52B

Column: 12014_2025_9558_MOESM3_ESM.csv--outcome; 12014_2025_9558_MOESM7_ESM.csv--id2
Genes (5): BOLA1, CCL19, GREM1, NT5C, TMEM52B

Column: 12014_2025_9558_MOESM3_ESM.csv--exposure; 12014_2025_9558_MOESM4_ESM.csv--exposure; 12014_2025_9558_MOESM5_ESM.csv--exposure; 12014_2025_9558_MOESM7_ESM.csv--id
Genes (15): AHSG, ATRN, B4GAT1, CRELD1, GALNT3, IFNLR1, IL18, IL1RN, IL7R, MMP12, NUDT2, PXN, SFTPA1, SMOC2, TGFBI

Column: 12014_2025_9558_MOESM6_ESM.csv--exposure; 12014_2025_9558_MOESM9_ESM.csv--exposure
Genes (128): A1CF, ACAT1, ACBD6, ADK, AKR1A1, ALDH2, ALDOC, ALPI, ANTXR2, ARL11, ARL15, ASAP2, BMP4, BOLA1, C5, CCL15, CCL19, CCL7, CD14, CD5L, CDH1, CEACAM7, CHGA, CHRDL2, CHST11, CINP, CLEC11A, CLSTN3, CRHBP, CSAG1, CXCL11, DEFA5, DMKN, DNASE1L2, DNER, DOT1L, DPEP1, DYNLRB1, EBAG9, EBI3, EPB41L1, EPHA1, ERBB3, F9, FAM3B, FER, FTL, FUT3, FUT5, FUT8, GHRL, GNRH2, GPC6, GRAMD1C, GREM1, GZMB, HEPHL1, HERC5, HIBCH, HNRNPM, IDS, IGF2, IL31, IL6R, ISOC1, IVD, KIR2DS4, KLRC3, LAMC2, LCMT1, LCT, LILRB4, LINGO1, LOXL3, LRP4, LYZ, MLN, MMP10, MPO, MTHFSD, NAP1L2, NAT1, NCAM2, NCR1, NLGN1, NPL, NQO2, NRCAM, NRP2, NT5C, NTN4, OMG, PA2G4, PCYOX1L, PDE11A, PDE4A, PDE5A, PLEKHA1, PLXNB3, PMEL, PNKP, PPP1R14A, PRKG1, PRRG4, PTPRJ, PTPRU, PZP, RAB14, RAB26, RFNG, RTP4, SCUBE3, SECTM1, SEMA3C, SERPINA7, SLAMF7, SNRPF, SPINT1, SPOCK2, STOML2, STXBP6, TMEM52B, TNFRSF11B, TNFSF14, TOR1AIP1, UGT1A1, UGT1A6, VWC2

Column: 12014_2025_9558_MOESM8_ESM.csv--exposure
Genes (269): ACADSB, ACP1, ACP6, ACVRL1, ACYP1, ADAM8, ADAMTS4, ADGRD1, ADIPOQ, AFAP1, AHNAK2, AHSG, ALDH5A1, AMBN, ANPEP, ANXA2, ANXA3, APOL1, ART3, ASPSCR1, ASRGL1, ATRN, ATXN3, B3GNT7, B4GAT1, BLMH, BMP6, BOC, BPIFA2, BSG, C5, C8B, CA5A, CACNB3, CASP10, CASP8, CCL17, CCL21, CCL24, CCN3, CCN5, CD101, CD164L2, CD207, CD22, CD244, CD27, CD300LF, CD302, CD4, CD55, CD5L, CD7, CD72, CD83, CDH2, CDHR2, CES3, CHRDL2, CILP, CLEC6A, CLEC7A, CNTN2, COL5A1, COMP, CPA1, CPA2, CPA4, CPVL, CPXM1, CR1, CRELD1, CRELD2, CRNN, CRYZL1, CSF2, CSPG4, CSTB, CTHRC1, CTSE, CTSF, CTSH, DKK1, DKK3, DNAJA4, DNAJC6, DOK2, DPT, DSC2, DYNLT1, ECE1, EDDM3B, EGFLAM, EGFR, EIF2AK2, ENPP2, ENPP5, ENPP6, EXTL1, F11, F12, F2, F7, FABP6, FCRL6, FCRLB, FGF2, FGR, FLT4, FOXO1, GALNT10, GALNT3, GASK1A, GFRA1, GFRA2, GGT1, GHR, GHRL, GM2A, GNPDA1, GOLGA3, GRN, GRP, GUSB, HDDC2, HDGF, HEXIM1, HMCN2, HPGDS, HSBP1, HSDL2, HSPB1, ICAM4, IDO1, IDUA, IFI30, IFIT3, IFNLR1, IL18, IL1RN, IL22RA1, IL2RA, IL7R, ISLR2, ITGAV, KAZALD1, KIRREL2, KLK10, KLK11, KLK13, LAMB1, LBP, LECT2, LGALS3BP, LGALS9, LMOD1, LONP1, LPO, LRRC25, LY75, LY9, MAD1L1, MAN2B2, MANSC4, MATN2, MBL2, MEGF9, MMP12, MMP8, MRC1, MRI1, MTHFSD, MXRA8, NADK, NAGA, NAGK, NAGPA, NCAN, NID1, NME3, NMI, NRP1, NUB1, NUDT2, OLFM4, PAXX, PCDH17, PCDH7, PHACTR2, PIGR, PIK3AP1, PLA2G15, PLA2G2A, PLG, PLTP, PLXNB2, PRDX2, PRG3, PRSS27, PSMG4, PTH1R, PTN, PXN, QPCT, RBP7, RECK, REG3A, REN, RET, RILPL2, RNASE3, ROBO1, ROBO4, RSPO3, RTBDN, RTN4IP1, RTN4R, S100A12, S100A4, SAMD9L, SAXO6, SCLY, SDK2, SERPINA3, SERPINA5, SERPING1, SERPINH1, SETMAR, SFTPA1, SFTPA2, SFTPD, SIGLEC5, SIGLEC7, SIGLEC9, SLIT2, SMOC1, SMOC2, SMPDL3A, SNCG, SNX15, SOST, SPARCL1, SPINK1, SPINT3, STAB2, SUMF2, SUSD4, TACSTD2, TAFA5, TDRKH, TFPI, TFRC, TGFBI, TGFBR2, THBD, THOP1, THSD1, THY1, TMEM25, TNFRSF11A, TNFRSF13B, TNFSF8, TOR1AIP1, TREH, UBE2L6, VCAN, WASF1, WFIKKN1, ZP3
